Paper: PMC4324889
Source: Rummagene, which extracts columns of genes from supplementary tables. Genes are given as human symbols even where the study used another organism, and not in the table's order.

Column: BMRI2015-254237.nxml--Unnamed_0
Genes (5): VEGFA, IL6, FGF7, HGF, IL1B
